Source: Rummagene, which extracts columns of genes from supplementary tables. Genes are given as human symbols even where the study used another organism, and not in the table's order.

Genes (8): FMR1 FTO HNRNPA2B1 METTL14 METTL3 PRRC2A YTHDF1 YTHDF3
Column: fncel-16-820378.nxml--Name
Caption: wildtype mice was found to enhance long-term memory consolidation significantly (Zhang et al., 2018; **Table 1**)  The function of RNA N6-methyladenosine methylation modification enzyme in learning and memoryMETTL3METTL14FTOYTHDF1YTHDF3FMRPHNRNPA2B1PRRC2A

Paper: PMC8989074
